Paper: PMC13518950
Gene lists read by software from the paper's tables and supplementary files (Rummagene). Names were converted to human gene symbols, whatever the organism studied; row order is not kept.

Column: 41419_2026_8988_MOESM1_ESM.docx-1-Primer
Genes (17): ACAA1, ACLY, ACOX1, ACOX3, ACSL3, ACSL4, ALDH9A1, CPT1A, CPT2, ECH1, FADS1, FADS2, FASN, HADHA, SCD, SCD5, STAT3
